Source: Rummagene, which extracts columns of genes from supplementary tables. Genes are given as human symbols even where the study used another organism, and not in the table's order.

Genes (53): CDK6, SH3GLB1, MRFAP1, DDX39A, STX4, RYBP, CCND2, SUPT4H1, GAA, TOPBP1, CDKN1A, SUPT5H, KLF3, BCL2L2, CEP55, BNIP3L, PSMC2, CNOT7, TSG101, CDK4, UBE2I, BTG1, UCHL5, QKI, IKZF5, BNIP3, IKZF1, EIF4EBP2, EXOSC1, LSM3, CCND3, BRMS1, SARNP, RBFOX2, NMI, SNX32, PCNA, STMN2, PSMD2, MRFAP1L1, RBBP4, CDKN2D, MORF4L1, VAMP2, SH3GLB2, MTA1, EXOSC5, RBPMS, PIAS1, ADRM1, PSMD5, BIK, DMRTB1
Column: 41467_2018_6128_MOESM6_ESM.xlsx-Supplementary_Dataset_3-Supplementary_Dataset_3_List_of_X76_interaction_pairs_above_cutoff_average_IS_1_2_screen_results
Caption: based on the F1-Score and 2.8 based on the Matthews Correlation Coefficient (MCC) (Fig. **3**)  Supplementary Data 3

Genes (46): TSG101, EXOSC1, MORF4L1, CDK4, BIK, NMI, UCHL5, PSMC2, CCND3, CEP55, BRMS1, SUPT5H, PSMC1, STX4, BCL2L2, CNOT7, MRFAP1L1, PCNA, RING1, RBBP8, LSM3, SH3GLB2, TEX11, CDKN1A, SARNP, EXOSC5, QKI, SUPT4H1, FHL3, PSMD5, UBE2I, BNIP3L, DDX39A, RYBP, BNIP3, CTBP1, SH3GLB1, MRFAP1, IKZF1, DMRTB1, CDK6, RBPMS, PIAS1, ADRM1, RBFOX2, CCND2
Column: 41467_2018_6128_MOESM6_ESM.xlsx-Supplementary_Dataset_3-Unnamed_1
Caption: based on the F1-Score and 2.8 based on the Matthews Correlation Coefficient (MCC) (Fig. **3**)  Supplementary Data 3

Genes (64): DHX33, XRN2, RPA2, YWHAE, GAA, FXR2, TUBB, RBM10, MED1, TP53, ILF2, RBM14, NKRF, MYO5A, DYNLL1, DDX54, DDX41, MAP4, RBFOX2, PARD6G, MAPRE3, KIF19, CASK, DDX17, KLC2, SF3B2, RBM6, DDX23, KIF5A, PRC1, GTSE1, KIF23, CLASP1, PRPF3, NDEL1, NIN, KIF2C, PCM1, KIFAP3, RBBP6, RBM5, EIF3C, PARD3B, SLAIN2, TOPBP1, PCBP1, PWP2, AKAP9, CTBP1, SGO2, ACTB, MAPRE2, KLC4, NOP56, DDX6, DMRTB1, WDR3, PKP2, CKAP5, MAPRE1, PRKCI, SLAIN1, FMR1, CLIP4
Column: 41467_2018_6128_MOESM9_ESM.xlsx-Supplementary_Dataset_6-Unnamed_1
Caption: task which is traditionally slow and low-throughput. Figure 4a shows the fraction of the X1**6**  Supplementary Data 6

Genes (62): ILF2, YWHAE, DDX23, RBM6, CTBP1, MAPRE2, DHX33, DDX17, FMR1, RPA2, TUBB, TOPBP1, NOP56, DDX6, PCBP1, FXR2, PRPF3, SLAIN2, DDX54, KIF23, KIFAP3, MAPRE3, PARD6G, XRN2, RBM5, KIF19, PCM1, PRKCI, RBFOX2, MED1, MAP4, GTSE1, KLC2, TP53, KIF5A, SLAIN1, NDEL1, PRC1, PWP2, KLC4, WDR3, AKAP9, RBM14, KIF2C, DDX41, MAPRE1, RBBP6, CLIP4, PKP2, CKAP5, CLASP1, GAA, NKRF, ACTB, EIF3C, CASK, NIN, SF3B2, DYNLL1, RBM10, DMRTB1, SGO2
Column: 41467_2018_6128_MOESM9_ESM.xlsx-Supplementary_Dataset_6-Unnamed_2
Caption: task which is traditionally slow and low-throughput. Figure 4a shows the fraction of the X1**6**  Supplementary Data 6

Genes (62): KIF3B, KLC1, PRKCI, STRBP, CALM1, MAPRE1, TACC3, NIN, SF3B2, SLAIN2, KLC4, FXR2, CEP55, FMR1, MED1, CLASP2, GTSE1, YWHAE, PCBP1, RBM34, PARD3B, MAPRE3, KIF2A, DYNC1LI1, DYNLL1, CASK, RBFOX2, RBM10, PKP2, PCM1, CTBP1, AKAP9, PRC1, NAV1, RBM5, KIF1C, DYNC1LI2, DCX, MAPT, CDC42, RPA2, KIF19, DDX17, DHX37, KLC2, MARK2, TUBG1, CKAP5, NDEL1, SLAIN1, DCAF7, NOP58, MAPRE2, KIF9, PRPF3, DDX54, PARD6G, RBM14, CLASP1, CCSER2, DMRTB1, KIFC1
Column: 41467_2018_6128_MOESM9_ESM.xlsx-Supplementary_Dataset_6-Unnamed_3
Caption: task which is traditionally slow and low-throughput. Figure 4a shows the fraction of the X1**6**  Supplementary Data 6

Genes (59): CEP55, PRC1, NOP58, KIFC1, TUBG1, PKP2, DYNLL1, NDEL1, PCM1, DCX, RBM10, CCSER2, DYNC1LI1, PRPF3, KLC4, RBM34, MED1, CKAP5, DDX17, DMRTB1, CLASP1, PARD6G, RBM14, AKAP9, KIF9, STRBP, YWHAE, DCAF7, PCBP1, NIN, CTBP1, SF3B2, KLC1, DHX37, TACC3, SLAIN2, KIF2A, MAPRE3, MAPT, KIF19, CASK, RBFOX2, MAPRE1, DYNC1LI2, RPA2, PRKCI, CLASP2, DDX54, KIF1C, FXR2, FMR1, NAV1, KLC2, KIF3B, MAPRE2, SLAIN1, GTSE1, CALM1, RBM5
Column: 41467_2018_6128_MOESM9_ESM.xlsx-Supplementary_Dataset_6-Unnamed_4
Caption: task which is traditionally slow and low-throughput. Figure 4a shows the fraction of the X1**6**  Supplementary Data 6

Genes (74): RING1, LSM2, S100P, RBBP8, CCND2, CEP55, RYBP, IKZF1, MTA1, EXOSC5, BNIP3, ARL2, DAPK1, TOPBP1, PIAS1, TSG101, BCL2L2, PSMC1, PPID, GAA, CCL14, KLF3, UBE2I, CDKN2D, OR10AG1, DDX39A, IGF2, RBBP4, PSMD5, ADRM1, BIK, TP53, IKZF5, PCNA, CNOT7, LSM3, VAMP3, S100A1, STMN2, EXOSC1, BNIP3L, SARNP, FHL3, CDK6, STX4, TEX11, SH3GLB1, MRFAP1L1, BTG1, MORF4L1, CCND3, CDKN1A, SUPT4H1, SNX32, REEP2, PSMD2, MRFAP1, DMRTB1, SUPT5H, AP2B1, MME, SH3GLB2, PSMC2, EIF4EBP2, CTBP1, CDK4, BRMS1, RBPMS, QKI, VAMP2, S100B, NMI, UCHL5, RBFOX2
Column: 41467_2018_6128_MOESM4_ESM.xlsx-Supplementary_Dataset_1-Unnamed_1
Caption: library of 76 human proteins (referred to as X76) with well-characterised interactions5 (Supplementary Data **1**)  Supplementary Data 1

Genes (62): CDKN2D, TOPBP1, GAA, QKI, TSG101, CNOT7, SH3GLB1, UBE2I, EIF4EBP2, EXOSC1, CDK6, VAMP2, BIK, EXOSC5, CDKN1A, CCL14, UCHL5, MTA1, LSM3, MRFAP1L1, DAPK1, IKZF1, RBFOX2, S100B, RBPMS, SNX32, LSM2, CEP55, CCND2, KLF3, REEP2, S100A1, S100P, SUPT5H, BNIP3L, STX4, BCL2L2, STMN2, PSMC1, IGF2, BTG1, PSMD5, SUPT4H1, BRMS1, PSMC2, SH3GLB2, MORF4L1, NMI, MME, IKZF5, VAMP3, ARL2, MRFAP1, BNIP3, DMRTB1, ADRM1, SARNP, PCNA, CDK4, DDX39A, PIAS1, RBBP4
Column: 41467_2018_6128_MOESM7_ESM.xlsx-Supplementary_Dataset_4a-Unnamed_1
Caption: transformations. Selected baits (pBWH-ORF-X) and preys (pAWH-ORF-Y) from the X76 screen (see Supplementary Data **4**)  Supplementary Data 4

Genes (55): LSM3, TOPBP1, STX4, EXOSC5, TEX11, S100A1, CDK4, PIAS1, BNIP3, MME, QKI, CTBP1, CCL14, CEP55, GAA, VAMP2, VAMP3, PPID, PSMD5, CCND3, PSMD2, REEP2, CDKN1A, RBBP8, TSG101, PCNA, CCND2, UBE2I, PSMC2, PSMC1, CDKN2D, IKZF5, RBPMS, CDK6, S100B, DAPK1, BIK, IKZF1, OR10AG1, KLF3, RBFOX2, DDX39A, CNOT7, AP2B1, MORF4L1, BCL2L2, EXOSC1, BRMS1, SH3GLB1, BNIP3L, MRFAP1L1, SUPT5H, RYBP, SH3GLB2, ADRM1
Column: 41467_2018_6128_MOESM7_ESM.xlsx-Supplementary_Dataset_4a-Unnamed_2
Caption: transformations. Selected baits (pBWH-ORF-X) and preys (pAWH-ORF-Y) from the X76 screen (see Supplementary Data **4**)  Supplementary Data 4

Genes (20): S100A1, BNIP3, MRFAP1, CDKN1A, VAMP3, IKZF5, SH3GLB1, CDK6, BCL2L2, EXOSC1, S100P, TSG101, LSM2, PSMD5, CCND2, RBBP4, BTG1, CTBP1, MORF4L1, CDK4
Column: 41467_2018_6128_MOESM7_ESM.xlsx-Supplementary_Dataset_4b-Unnamed_2
Caption: transformations. Selected baits (pBWH-ORF-X) and preys (pAWH-ORF-Y) from the X76 screen (see Supplementary Data **4**)  Supplementary Data 4

Genes (18): S100B, MORF4L1, EXOSC5, STX4, BNIP3L, MRFAP1L1, CDKN2D, IKZF1, SH3GLB2, CEP55, CDK4, PCNA, S100A1, CNOT7, BIK, PSMC2, CCND3, LSM3
Column: 41467_2018_6128_MOESM7_ESM.xlsx-Supplementary_Dataset_4b-Unnamed_3
Caption: transformations. Selected baits (pBWH-ORF-X) and preys (pAWH-ORF-Y) from the X76 screen (see Supplementary Data **4**)  Supplementary Data 4

Genes (18): S100A1, BCL2L2, CDKN1A, EXOSC1, UCHL5, LSM2, S100P, CDK6, BNIP3, CDK4, PSMD5, IKZF5, SUPT4H1, TSG101, MORF4L1, CTBP1, SH3GLB1, MRFAP1
Column: 41467_2018_6128_MOESM7_ESM.xlsx-Supplementary_Dataset_4c-Unnamed_2
Caption: transformations. Selected baits (pBWH-ORF-X) and preys (pAWH-ORF-Y) from the X76 screen (see Supplementary Data **4**)  Supplementary Data 4

Genes (18): ADRM1, TEX11, BIK, MORF4L1, BNIP3L, SUPT5H, CCND3, S100A1, MRFAP1L1, CEP55, LSM3, IKZF1, S100B, EXOSC5, PCNA, SH3GLB2, CDKN2D, PSMC2
Column: 41467_2018_6128_MOESM7_ESM.xlsx-Supplementary_Dataset_4c-Unnamed_3
Caption: transformations. Selected baits (pBWH-ORF-X) and preys (pAWH-ORF-Y) from the X76 screen (see Supplementary Data **4**)  Supplementary Data 4

Genes (145): NIN, DDX21, TUBB, CCL14, DDX31, CLIP4, KIF22, CEP55, SYT4, DAPK1, DKC1, KIF3B, DDX23, WDR3, DDX1, CASK, FEZ2, DHX36, MAP2, PRKCI, TOPBP1, RBM34, PHF8, KIF18B, DDX18, ASPM, TOP3B, MED1, KATNB1, CLASP2, PWP2, NOC2L, NKRF, CLASP1, RBM5, SGO2, NVL, XRN2, DDX54, AKAP9, LIN7A, MYO5A, RBBP6, FEZ1, SRPK1, GTSE1, STAU1, ACTA1, YWHAE, WDR59, NAV1, LACTB, DYNC1LI2, MARK2, WDR18, PCBP1, EIF3C, MAP1S, DHX37, KLC2, G3BP2, DDX50, FMR1, PARD3B, KLC1, CALM1, DYNC1LI1, MAPT, KIF3A, KIF17, KIFC1, KIF18A, CUL1, KIFAP3, GNL3, PCM1, LYAR, PRPF3, DCAF7, NAT10, KIF1C, REEP2, KIF12, KIF1B, DHX30, NDEL1, TACC3, PARD6G, KLC4, SF3B2, RPA2, CLIP2, CDC42, DCX, MAPRE1, RBFOX2, DDX41, KIF20A, KIF2A, KIF5A, DYNLRB1, KIF2C, MAP4, CKAP5, KIF23, KIF3C, RBM10, PLRG1, DDX6, SLAIN2, NOP2, DDX47, RBM28, SLAIN1, ILF3, ERCC3, KIF9, WDR36, TUBG1, KIF19, ILF2, DMRTB1, DYNLL1, CTBP1, PRC1, ACTB, NOP58, PKP2, BMS1, APC, DDX17, RBM6, HJURP, SRBD1, NOP56, STRBP, TEX10, NDE1, RBM14, CCSER2, MAPRE2, DHX33, GAA, FXR2, MAPRE3
Column: 41467_2018_6128_MOESM8_ESM.xlsx-Supplementary_Dataset_5-Unnamed_1
Caption: ORF library that, after removing auto-activators, contained 163 mouse and human proteins (Supplementary Data **5**)  Supplementary Data 5

Genes (141): HJURP, KLC4, SGO2, KLC1, KLC2, DAPK1, PRPF3, WDR3, NOP56, NAV1, DDX18, DDX21, KIF2C, MED1, NKRF, DYNC1LI2, CLASP1, ASPM, CLASP2, TEX10, DDX54, RBM10, NOP2, RBM28, PARD3B, DDX6, NOP58, RBFOX2, PLRG1, WDR59, DHX33, PWP2, DDX17, KIF18A, MAPRE2, RBBP6, DDX23, CUL1, KIFAP3, CEP55, NOC2L, MAP2, CALM1, GTSE1, RBM5, KIF3A, BMS1, DKC1, DDX41, ILF3, RBM14, LYAR, RPA2, NAT10, DMRTB1, DDX47, REEP2, DYNC1LI1, SLAIN2, ACTA1, CCL14, DCX, SRBD1, MAP4, MAP1S, ERCC3, CLIP2, XRN2, FEZ1, KIF5A, SLAIN1, DCAF7, SRPK1, PKP2, KIF23, SYT4, DYNLRB1, MAPRE1, NIN, FXR2, KIF22, LIN7A, DHX30, NDE1, WDR36, KIF3C, PHF8, KIF17, TOPBP1, SF3B2, KIFC1, CKAP5, RBM6, ACTB, DDX50, KIF20A, WDR18, PCBP1, DHX37, PRKCI, DDX1, MAPRE3, KIF2A, STRBP, PARD6G, APC, G3BP2, AKAP9, KIF18B, TACC3, KIF3B, CCSER2, GNL3, TUBG1, KIF1C, KIF12, STAU1, YWHAE, EIF3C, TUBB, DDX31, CASK, CLIP4, DYNLL1, NDEL1, FEZ2, KIF19, RBM34, GAA, PRC1, CTBP1, KATNB1, LACTB, TOP3B, NVL, PCM1, ILF2, KIF9, DHX36, MAPT, FMR1
Column: 41467_2018_6128_MOESM8_ESM.xlsx-Supplementary_Dataset_5-Unnamed_3
Caption: ORF library that, after removing auto-activators, contained 163 mouse and human proteins (Supplementary Data **5**)  Supplementary Data 5

Paper: PMC6138660
